Paper: PMC13677478
Gene lists read by software from the paper's tables and supplementary files (Rummagene). Names were converted to human gene symbols, whatever the organism studied; row order is not kept.

Column: v1.xml-Table_2-Biomarker; v1.xml-Table_3-Variable
Genes (15): CCL2 CCL3 CCL4 CSF2 CXCL1 CXCL10 CXCL8 IL10 IL17A IL2 IL6 MMP1 MMP2 MMP7 MMP9
